Paper: PMC5373597
Source: Rummagene, which extracts columns of genes from supplementary tables. Genes are given as human symbols even where the study used another organism, and not in the table's order.

Column: pone.0174737.s001.xlsx-EHD2_mRNA_in_TCGA_data-mutPI3Kpath
Caption: data of the article [26]. EHD2 mRNA expression data were available for 388 PTCs (**S1 Table**)  TCGA data table.(XLSX)  Click here for additional data file
Genes (66): AKT1 AKT2 ATF6B BRCA1 COL11A2 COL1A1 COL24A1 COL3A1 COL4A1 COL4A3 COL4A4 COL4A5 COL4A6 COL5A1 COL5A3 COL6A2 COL6A3 COL6A6 CREB3L3 CSF3R FGF20 FN1 GHR GYS2 HSP90B1 IFNAR2 IL2RA IL2RG IL7R ITGA3 ITGAV ITGB1 ITGB3 ITGB8 JAK1 LAMA2 LAMA3 LAMA4 LAMC1 LAMC3 LPAR4 LPAR6 MET MYC PIK3AP1 PIK3CA PIK3CB PIK3CD PIK3CG PIK3R5 PPP2R1A PPP2R5C PPP2R5D RPS6KB2 SOS1 TCL1B THBS1 THBS3 TLR4 TNR TNXB TP53 VEGFA VEGFD VWF YWHAG

Column: pone.0174737.s001.xlsx-EHD2_mRNA_in_TCGA_data-mutMTORpath
Caption: data of the article [26]. EHD2 mRNA expression data were available for 388 PTCs (**S1 Table**)  TCGA data table.(XLSX)  Click here for additional data file
Genes (5): DEPDC5 NPRL2 RRAGD TBC1D7 WDR59

Column: pone.0174737.s001.xlsx-EHD2_mRNA_in_TCGA_data-mutWNT_CANCER_GENE
Caption: data of the article [26]. EHD2 mRNA expression data were available for 388 PTCs (**S1 Table**)  TCGA data table.(XLSX)  Click here for additional data file
Genes (7): APC AXIN1 BCL9 CTNNB1 JUN MYC PPP2R1A

Column: pone.0174737.s001.xlsx-EHD2_mRNA_in_TCGA_data-mutDNAREPAIR_GENE
Caption: data of the article [26]. EHD2 mRNA expression data were available for 388 PTCs (**S1 Table**)  TCGA data table.(XLSX)  Click here for additional data file
Genes (12): ATM ATR BRCA1 BRCA2 CHEK2 FANCD2 FANCF FANCG FANCM MSH2 PPM1D TP53

Column: pone.0174737.s001.xlsx-EHD2_mRNA_in_TCGA_data-mutTUMOR_SUPRESSOR_GENE
Caption: data of the article [26]. EHD2 mRNA expression data were available for 388 PTCs (**S1 Table**)  TCGA data table.(XLSX)  Click here for additional data file
Genes (6): MEN1 NF1 NF2 PTEN RB1 TP53
